Paper: PMC8276021
Source: Rummagene, which extracts columns of genes from supplementary tables. Genes are given as human symbols even where the study used another organism, and not in the table's order.

Column: fcell-09-682947.nxml--Substrates
Caption: This review summarizes the main substrates (JAK/STAT and RTKs) of TCPTP (Figure 2 and **Table 1**)  Main substrates and dephosphorylating sites of TCPTPJAK1JAK3STAT1STAT3STAT5STAT6IREGFRVEGFRPDGFRCSF-1R
Genes (10): CSF1R, EGFR, INSR, JAK1, JAK3, KDR, PDGFRB, STAT1, STAT3, STAT6
